Source: Rummagene, which extracts columns of genes from supplementary tables. Genes are given as human symbols even where the study used another organism, and not in the table's order.

Genes (10): BUB1B, KIF23, CCNB1, RRM2, AURKB, NCAPG, KIF20A, DLGAP5, KIF11, MELK
Column: CNR2-8-e70098.nxml-TABLE_3-Name

Genes (10): CDCA8, CCNA2, MAD2L1, TOP2A, ASPM, CENPF, CDK1, PBK, TTK, BIRC5
Column: CNR2-8-e70098.nxml-TABLE_3-Name_1

Genes (10): CDK1, CCNA2, CCNB1, BUB1B, CDC20, TOP2A, KIF11, MAD2L1, AURKB, EXO1
Column: CNR2-8-e70098.nxml-TABLE_5-Decreased_hub_genes_Target_genes_of_upregulated_miRNAs

Genes (10): BUB1B, KIF11, CCNB1, ASPM, AURKB, DLGAP5, CENPF, NCAPG, KIF23, MELK
Column: CNR2-8-e70098.nxml-TABLE_5-Unnamed_4

Genes (10): ESR1, CLU, IGF1, ALDH2, FOS, MYC, CCL2, ACOX1, JUN, CD4
Column: CNR2-8-e70098.nxml-TABLE_5-Unnamed_7

Genes (10): ACADSB, ACAA2, ACAA1, SCP2, ECHS1, CPT2, ACAT1, EHHADH, ACOX1, ETFDH
Column: CNR2-8-e70098.nxml-TABLE_5-Unnamed_10

Paper: PMC11705453
